Source: Rummagene, which extracts columns of genes from supplementary tables. Genes are given as human symbols even where the study used another organism, and not in the table's order.

Genes (13): ADTRP, GC, NPFFR2, KANSL1, PDE3B, SPOP, NSF, NKX2-4, CADPS, SPON1, NADSYN1, SEC23A, CRHR1
Column: 12263_2023_Article_727.nxml--Pleiotropic_genes
Caption: The pleiotropy analysis identified 20 independent pleiotropic loci (P < 5 × **1**)  Details of SNPs and pleiotropic mapped genesCRHR1GSTM3PLOC100132258LOC644253LOC644620NPFFR2SEC23AC17orf69C6orf105CADPSGCKIAA1267LOC100129319LOC100132074LOC283547LOC391810LOC645323LOC729977NADSYN1NKX2-4NSFPDE3BSPON1SPOP

Paper: PMC10134540
